Paper: PMC4517491 (part 2 of 2)
Source: Rummagene, which extracts columns of genes from supplementary tables. Genes are given as human symbols even where the study used another organism, and not in the table's order.

Column: 13148_2015_112_MOESM4_ESM.xlsx-Summary_Table_one_to_one_comp-T-F_Hypo_2
Genes (9): HP HIVEP3 RPF2 TACSTD2 CLEC4C LCLAT1 TP53TG3 TXNRD2 CYP2E1

Column: 13148_2015_112_MOESM4_ESM.xlsx-Summary_Table_one_to_one_comp-Unnamed_30; 13148_2015_112_MOESM1_ESM.xlsx-TK_vs_MF-Unnamed_15
Genes (13): EFNB1 IGSF1 ALG13 SCML1 CXorf38 PRPS1 ARHGAP4 HSD17B10 AR G6PD UBE2A CDKL5 IDH3G

Column: 13148_2015_112_MOESM4_ESM.xlsx-Summary_Table_one_to_one_comp-T-F_Hypo_3
Genes (9): APOB TP53I3 SLC67A1 DEFA1 LEP KCNQ1 FLVCR2 MGMT H1-0

Column: 13148_2015_112_MOESM4_ESM.xlsx-Summary_Table_one_to_one_comp-T-F_Hyper
Genes (11): PIWIL1 SYT3 RUNX2 TTR OR2L13 RFTN2 PRSS2 CD226 LRRC17 PF4 LRRC2

Column: 13148_2015_112_MOESM4_ESM.xlsx-Summary_Table_one_to_one_comp-Unnamed_34
Genes (38): ATP1B4 RPS6KA6 BMP15 PGRMC1 TNMD ASB12 RAI2 CNGA2 CAPN6 PFKFB1 CUL4B GJB1 MAGEB2 ARR3 PLAC1 MAMLD1 PAGE2 GUCY2F OTC TAB3 BCOR P2RY4 ITIH6 XAGE3 SSX5 GPRASP1 MAGEB6 ZCCHC13 DGAT2L6 NXF2 SRPX2 MAGEA8 LHFPL1 FAM9C IL13RA2 KCNE5 TRPC5 GSPT2

Column: 13148_2015_112_MOESM4_ESM.xlsx-Summary_Table_one_to_one_comp-T-F_Hyper_2
Genes (5): LTA4H PIWIL1 LRRC17 PF4 FGF7

Column: 13148_2015_112_MOESM4_ESM.xlsx-Summary_Table_one_to_one_comp-T-F_Hyper_3
Genes (7): DDX4 COL18A1 PIK3CB DEFA1 NPPB OLFML2A OR2L13

Column: 13148_2015_112_MOESM4_ESM.xlsx-Summary_Table_one_to_one_comp-K-M_Hypo
Genes (15): CLEC4C LRRC17 MYH2 ALPG PF4 HP PIWIL1 HERC2 SNRPN CYP4Z1 TRIM55 RPF2 CYP2E1 HIVEP3 DEFB123

Column: 13148_2015_112_MOESM4_ESM.xlsx-Summary_Table_one_to_one_comp-K-M_Hyper_1
Genes (16): FLVCR2 CHFR APOB LIN28A CDH3 H1-0 SLC16A8 ATP13A4 LEP TP53I3 KCNQ1 ZNF581 DEXI MGMT PGAM2 SYNC

Column: 13148_2015_112_MOESM10_ESM.xls-Primers_list-Unnamed_1
Genes (11): GJB1 ZNF593 AMT ENTPD1 HOXB6 IZUMO2 TFE3 ITGB1BP1 TRPM2 SLC35A2 HOXA4

Column: 13148_2015_112_MOESM1_ESM.xlsx-TK_vs_MF-Unnamed_1
Genes (565): POR PSG4 RPS6KC1 FCGR1A LRRN4 TRPM6 MEST IL2RA RNF14 FCAR AMT AVP RPL31 BSN CEACAM6 CPM SIGLEC9 CD302 QRFP DEFA1 BRD4 SLC27A3 NCF4 MBD4 WFDC5 RETN PTPA APOA4 CTSZ HK2 LRP8 ABCC2 IFNGR2 H1-0 SLC49A3 CD33 RAD9B IL33R SIGLEC5 OSTN MARCO NOD2 CDCP1 S100A9 CTIF TBP ADSS1 LAIR1 LAPTM5 ELOVL3 APOB RAC3 BTBD6 CLCA2 ESRP2 CLCN1 TYROBP CCL1 FGD2 ALDH3B1 VSTM1 SRRT ZNF22 TRIP6 CALML4 HEYL AP1G2 PC SH3BP2 FXYD1 TRIP13 SFTPD PPP1R9A KAZALD1 SH3TC1 PMEPA1 GLRX2 LCA5L TFR2 KLC1 SRD5A1 NUCB1 CHI3L1 ASRGL1 ZNF710 OSCAR BTN2A1 KLHDC7B GNS INPP5D SEPTIN9 SYDE1 AHSP SERGEF ARPC2 FCGRT CD79A ARPP19 RNASE3 DIP2C P2RY13 SAA1 CDSN HYAL2 ZFP41 CTNND1 IPCEF1 CD300LF PHF20 GPR55 SOD3 FFAR3 ENTR1 LCN2 AVIL LPAR2 ALDH3A1 RNF25 IGLL1 NDUFAF2 MYL9 CD9 HBEGF CBFA2T3 IL21R SLC6A12 ZNF7 ABTB1 FAM174C GCC1 TEX101 MRGPRX3 DOK3 ZNF169 MBTD1 HTRA4 CCIN IGSF9 GPR25 LAIR2 STK31 IL27 MFSD1 CEBPE TMEM102 SYT2 FCGR3B POU3F1 RPUSD3 PNPLA2 SPI1 CETP RNASE2 TREM1 CCDC78 SLC11A1 PHB2 DHODH ADORA1 TAS2R13 RNPS1 P2RY12 RIPOR1 P2RY2 FAR2 TIMP4 SAA2 SLC24A4 DYDC1 SLPI TMEM59 VTN CKMT2 RNASE11 IL36R LYZ GNRH2 FUT7 DDOST MCMDC2 PTPRJ H4C13 NSMCE1 NLGN2 SLC19A1 SLC7A8 MARCHF1 CD244 NANP GP5 CEACAM4 SULT1C2 SLC45A1 HPR ATP6V1E2 RBAK HPS4 STARD6 MPST CCDC106 CD1D TNFRSF9 SPAG4 GALNT1 OXT VWCE PSMD5 H2AC14 TMTC4 SLC44A2 SNORC IL19 ARMC2 SIGLEC12 FAXDC2 CXCL17 ACYP2 GNMT AGXT CASP6 WT1 KIF24 KCNA6 TSPAN18 NOL3 LIF CSGALNACT1 SLC43A3 MMP14 UNC93A MAP3K14 AUNIP FOLR3 FGR PLCB2 ANKRD13C FCN1 DLGAP5 SLC67A1 SACK1A LRG1 SLC23A1 DOP1B CHRNA5 NDUFS2 S100P STAB1 PDE3B SCNN1D RSPH6A CDK2 UBTD1 CBX7 SNX9 DTL GNAS RNF220 ECRG4 CDKN1C CRMP1 TCN1 HLA-DQB2 TPM2 GSTP1 PSTK TIGD5 SLC22A12 PABPN1 SH3BP5 VAMP5 CDC42BPA LGALSL SLC38A4 MEOX1 MS4A6A NR1H3 EPAS1 MGMT FBXL5 SLC75A1 TATDN1 ZNF124 CLEC9A THEMIS2 RPS6KA1 FBXO44 CSNK1E KCNQ1 RALGPS2 FIGNL1 XYLB SLC52A2 ELANE CAB39L SHANK2 CLDN15 SERPINI1 CSRNP2 SYNC MST1 CD22 PTPRE H3C6 DYRK4 PAXX SYNDIG1 ANGPT4 TSPAN16 PRR3 DDX43 HIVEP3 ART3 CYP27B1 DNAH3 MERTK TP53I3 CRAMP1 ITIH4 MRPL55 INHBE CLEC4A FERMT3 EGFL7 SCMH1 GHDC LCE3A PARVG RABGEF1 MRPL28 ZFYVE19 SLC37A1 CTSW GPR84 IL1R2 CLEC4C FHL5 GSG1 SERPINA1 CST7 GPR21 HTR3D TMEM42 LST1 CERS3 CTSG C5AR2 LMO2 TRIM21 ZNF266 EPCAM TNFSF13B LTC4S HSPA12B LDB1 HIPK3 RUNX3 CDH5 LYST TTLL3 S100A8 EMILIN1 PTPN18 S1PR3 TREM2 NR1I2 HSPBP1 PHLDB3 LRPAP1 DNASE1L2 LGALS7 MIA2 ADGRG3 IER2 CSF3R HSD3B7 KRT17 MACROH2A1 ZNF696 CIZ1 CAMP H2BC12L SPATA7 GLT1D1 CSTA SLC25A10 CPNE6 SLC22A3 TBC1D1 FGD4 TSGA13 BTN1A1 EPHA2 EVC2 DDAH1 INPP5J POGLUT1 USE1 GALNT3 SEC31B EPHA3 ACVR1 BRCA2 ALOX12 F12 AMDHD1 CASP8 DEPP1 PREX1 SLC26A8 VENTX GATAD2B LLGL2 CD72 FERMT1 CCL19 GRB7 NFE2 TP63 DRC7 CCL26 MPG KCNE1 CYP7B1 STMN1 BTG3 ZNF541 NACC2 GNB5 ACP3 MS4A3 VHL MPO CLEC4G TFAP2E MMP19 LYPD3 CD59 PTGDS GPLD1 SLC13A3 SP6 AZU1 LEP ANGPTL5 ABHD16B OR2B6 KRT72 PRKG2 ALDH8A1 ADTRP ANGPTL2 NPR2 LYAR NKG7 PRTN3 REEP6 SLC25A15 PPP1CC MRPS18C GNPDA1 TMEM147 BABAM2 ZNF574 SACK1F AQP9 CLEC5A CACYBP PADI4 NLRP3 RGS17 KLF1 YTHDF1 CYP2E1 INSR SERPINF1 GCSAML TIGD2 AIF1 NCOR2 SDS ZNF454 ARID3A LGALS4 FUT3 FCGR2A CAB39 CIMAP1C NAV1 MAP3K5 BTBD2 TRIM16 SLC7A7 RALGDS LTBR TBC1D5 ARSA TMC4 MAN2A2 CYP4F3 DEFB1 HCAR3 TCP10L RUSC2 ASGR2 LPO GABRR1 SGK2 ZFTRAF1 IL3 ZNF48 PDE9A ICAM2 LRRFIP1 HAL C3orf18 SCNN1A XAF1 CAPN9 LOXL1 LRP3 F2RL2 PPAN SERPINB10 FAIM PHYHIP CST9L CELSR1 PCDH12 PRG2 TM4SF4 NCF1 IFITM3 PILRA KCNA3 TSGA10 P2RX1 BCL2 CEACAM3 CLEC12A FFAR2 MSX1 BPIFA1 GDPD5 FYB1 CIDEB GAB1 HP MYO1F EPN3 NPDC1 ANK1 TRAPPC1 MED13L B4GALT2 GNLY HCAR2 APC KCTD12 NOTCH4 CHD1L IFT22 DLK1 TSPYL5 PRDM2 CCL8

Column: 13148_2015_112_MOESM1_ESM.xlsx-TK_vs_MF-Unnamed_2
Genes (120): TNNI3 CD300C SP140 CD3G GNGT2 IGK LDHAL6A LY86 LGTN SIT1 ISOC2 LTA4H ICOS RUNX3 SKAP1 MAT1A DUSP2 SLA2 CFAP68 CALD1 SPOCK2 MRGPRX2 EDAR HTR5A LTB4R TRIM69 FGF7 DEFB129 GIMAP4 KLK8 EVL BOLL WIF1 RAG2 APBA2 GRAP2 OSCAR OR10A4 CD27 FMOD ITK PPP6C ESR1 ID2 MKNK2 ST6GALNAC1 NINJ2 CXCR6 AQP9 CD1B CLPS HSD17B14 ARPP21 NPFFR2 POU2AF1 APBA3 HMOX2 GDF15 TXK UBE4A ACY3 CACNG4 CDK14 LDHC CD52 FAM181A UBASH3A CRTAM MS4A1 CPD LCK TNFRSF19 LY9 CD226 ATP6V0A4 SLC9A2 DPP4 TMOD3 CD3D RASAL1 PDCD1 CNGA1 SLC6A4 ABLIM1 TNFRSF17 FASLG SCHIP1 CLEC2D CA6 PRF1 PPM1A CD7 IL7R DEFB123 DNTT LTA HHIP ITGB7 BCL9L KHNYN SLAMF1 GPR171 CD4 LAX1 MAPK13 MEST HCAR1 PF4V1 GPR183 RIT2 ZNF562 PLA2G1B ZNF581 TRPC3 LPAR5 OR10H3 KRT16 ZBTB32 SH2D3A CALCA

Column: 13148_2015_112_MOESM1_ESM.xlsx-TK_vs_MF-Unnamed_3
Genes (20): ITGB1BP2 NAA10 CFP PNMA5 CLDN2 MXRA5 RBBP7 SSR4 NOX1 WAS AVPR2 NLGN3 CHM RTL3 TLR8 KCND1 BMX XPNPEP2 MID1 ATG4A

Column: 13148_2015_112_MOESM1_ESM.xlsx-TK_vs_MF-Unnamed_5
Genes (391): EMILIN1 F12 FFAR3 MPST TRIP13 FOXL1 JAK2 MRPL28 CLCA2 SOD3 NPFFR2 TXNRD2 SLC39A14 CASP6 SLC15A4 SUMO3 SRD5A1 HP EPN3 PAXX FKBP11 PREX1 C5AR2 MPO BTN1A1 NAV1 DYDC1 LGALSL FXYD1 CYP7B1 C3orf18 FUT3 TACSTD2 TRIP6 ABHD16B RETN FCN1 ARMC2 SEPTIN10 AMT AVIL HIPK3 MAN2A2 HLA-DQB2 POR CPM GATAD2B KCNE1 BRCA2 RPF2 MGMT SNTB1 RNF14 SLC22A12 SFTPD BHMT2 AQP9 CD1D CLEC4C BABAM2 KIF12 FYB1 FLVCR2 RABGEF1 SMPD3 NFE2 STRADA ZNF124 FCGR2A PILRA GPR25 MST1 CFAP46 LYZ ZPBP2 CD22 HSPBP1 AMDHD1 LPO GLUD1 FAM174C ELOVL3 ZNF710 NAGPA SNORC SPATC1 HSPA2 RALGPS2 GLRX2 TNFRSF9 MIA2 CEACAM3 SLC22A3 GNPDA1 ARID3A CEBPE CD244 EIF2B3 ADTRP SLC44A2 PSMD5 FUT7 HTRA4 HIVEP3 LCLAT1 INPP5D TFAP2E RAB8A CTSG CLEC5A TREM2 ACP3 RNASE3 CYP2E1 LTBR MARCO IFNGR2 DEFB1 ESRP2 CDH5 CACYBP UCK1 SLPI CAMP GCSAML ASGR2 MCMDC2 GP5 GSG1 SLC11A1 MS4A6A TMEM102 LRPAP1 H1-0 CEACAM6 ZFP41 CCT6A GLT1D1 ANKRD13C STK31 SLC23A1 SYNE2 XYLB KCTD12 RAB34 KCNA3 HNRNPF MRPS18C DRC7 ATP6V1E2 MAP3K14 FCGRT FBXL5 SIGLEC5 AK1 SPI1 PTGFRN SPAG4 LRG1 IL27 CLEC9A PDE3B ELANE EGFL7 HCAR3 POU3F1 NLRP3 GNS SH3BP5 SEMA3B FGFR1 SERPINF1 PRR3 PRSS41 SACK1A DOK3 SCMH1 CCL26 BCL2 ZFYVE19 CSF3R S100A9 CSPG5 CTIF RBFA P2RY2 CALML4 IFITM3 HPS4 PLXDC1 GHDC GRB7 LCN2 EIF4E AGXT TNFSF13B RNF126 GNE H2BC12L KLC1 ELMO3 DDX43 RPS6KC1 SERPINA1 FERMT3 FSTL3 KLHL40 PC DYRK4 USP10 MLX CCDC177 PTPRJ ECRG4 SACK1F LCA5L TRPM6 BRD4 NKG7 LYAR BTBD6 NPR2 AZU1 MERTK VAMP5 MYL9 RSPH6A P2RY12 VWCE SERGEF TP53I3 H3C6 TP53TG3 KRT72 EPHA2 FSD1L NNAT ZNF22 EPHA3 FCGR3B SRRT KCNA6 LMO2 B4GALT2 DLK1 BSN CENPH SERPINB10 DEFA1 TIGD2 LEP LCE3A ADGRG3 CSTA PABPN1 SULT1C2 QRFP ZNF454 TSPAN16 TRIM16 PTPA HCAR2 ACYP2 RNPS1 CBFA2T3 PODXL2 SNN LYPD3 C19orf33 AVP CIZ1 RPS2 RTEL1 AIF1 ZNF696 ZNF266 SLC19A1 TRIM74 CBX7 PPT2 MRGPRX3 CYP27B1 PMEPA1 SLC45A1 CTBP1 CST9L TMEM176B PWP1 APOB ISM2 MARCHF1 ABTB1 CENPQ GPLD1 SEC61G KLHDC7B UHMK1 RPL31 CDSN PHB2 GPR21 MACROH2A1 LAIR1 EPAS1 CLTCL1 LLGL2 HK2 SLC67A1 H4C13 LRP8 SEC31B NCOR2 TYROBP SLC7A8 NDUFAF1 CLEC12A HMGN1 XAF1 ANKMY1 DHODH DNAH3 STARD6 P2RY13 NR1I2 PRTN3 PLAAT5 EPCAM GABRR1 VENTX KCNQ1 TIMM13 ZNF541 CD59 SLC43A3 HAL PPP4R2 IL21R SLC37A1 TSPYL5 IL19 PLCB2 ZNF169 CRISPLD2 LGALS4 LAIR2 SIGLEC9 CCIN IER2 VTN KLF1 RPS6KA1 SLC26A8 TLE1 H2AC14 TIGD5 SGK2 CNGB1 ALOX12 STMN1 FOLR3 PNPLA2 GALNT3 ART3 SYCP1 GPR84 S100P P2RX1 PPEF2 DDAH1 IPCEF1 F2RL2 DOP1B KCNK10 RAC3 PARVG RPUSD3 SLC75A1 ZNF48 APOA4 NDUFS2 SH3BP2 NUS1 FAR2 CTHRC1 NOL3 CIDEB S1PR3 TAAR5 TATDN1 VSTM1 LRRN4

Column: 13148_2015_112_MOESM1_ESM.xlsx-TK_vs_MF-Unnamed_6
Genes (105): PRF1 CLEC2D LY86 APBA2 SOFU1 FASLG GIMAP5 RFTN2 IGK ATP6V0A4 HOXA5 SYT3 DIO2 TNFRSF19 KLF17 GNGT2 LTA PIK3CB BOLL LRRC2 PDCD6IP OR10A4 LY9 FGF7 BPIFC OR2L13 RUNX2 NPPB LTA4H CSAD BCL9L TTR KLK8 BRDT ISOC2 SLC7A11 CD7 CD226 CLPS LAX1 KCNMB2 CDK14 SH3BGR ACY3 LCK LDHAL6A PRSS2 MAT1A CRIPTO TSHR COL18A1 GDF15 CFAP68 CA6 CALD1 ZBED2 SP140 TNFAIP8 DDX4 SIT1 KRTAP13-1 DEFA1 TSC1 CACNG4 CYB5R3 CALCA ST6GALNAC1 DUSP2 ICOS TNFRSF4 TRIM69 LDHC MEST ITK LRRC17 HSD17B14 MS4A1 GPR171 PIWIL1 SKAP1 SUN5 XCL1 FMOD ANGPTL6 NTS OR10H3 EVL GRAP2 RFPL3 RUNX3 OLFML2A DNTT PF4 HCAR1 TMEM204 ZNF562 CCDC80 CD52 MKNK2 POU2AF1 LPAR5 EDAR TXK CD4 GPR183

Column: 13148_2015_112_MOESM1_ESM.xlsx-TK_vs_MF-Unnamed_7
Genes (323): USP51 IGBP1 CETN2 TIMM8A OCRL MMGT1 SUV39H1 GPR101 TLR7 TCEAL3 CXorf38 TMEM164 BCORL1 GAB3 ELK1 ARMCX4 GK DRP2 PAK3 SYN1 AIFM1 GRIA3 MAGED4 PRPS2 DNASE1L1 ATG4A FUNDC2 MED12 SLC9A7 ARMCX1 PIN4 COX7B GLA ENOX2 UBQLN2 MID1IP1 ACSL4 NHS LAS1L MTCP1 GPR173 RBMX PORCN IDS BGN LONRF3 TLR8 APEX2 IL1RAPL2 ARHGEF9 REPS2 AGTR2 POLA1 ZNF185 FAM3A RPL10 ABCB7 CD99L2 BCAP31 RPL36A ARAF UXT PQBP1 TCEAL1 XPNPEP2 SMC1A PLP2 HPRT1 ARHGAP4 TCEAL4 HMGB3 IRAK1 SH3BGRL BEX1 TBX22 PDK3 RTL3 RBM10 FRMPD4 EGFL6 EBP GPRASP2 ZNF280C XK CFP IDH3G ZNF711 GNL3L GPRASP3 ARMCX6 PCYT1B LANCL3 SLC9A6 GPC3 TRO NOX1 CNKSR2 IL13RA1 PGK1 EOLA1 RPS6KA3 TMEM47 C1GALT1C1 GABRA3 UBE2A CLDN2 SRPK3 TMEM255A NLGN3 SLC7A3 OPHN1 UPF3B MORF4L2 FTSJ1 XIAP BRWD3 ITM2A TAF1 PGRMC1 RRAGB ZNF449 NAA10 RAB33A GABRQ TMEM35A DACH2 VBP1 ZBTB33 MPP1 PIM2 TMEM185A PHF8 TRMT2B ZNF41 MECP2 WDR45 ERAS TMSB4X WWC3 FMR1 WDR44 FAM50A SLITRK2 MOSPD1 CASK KIF4A UPRT PDHA1 SNX12 TFE3 PHF6 PDZD4 MAOA RBBP7 FAM120C CCNQ KCND1 SLC35A2 PRAF2 BEX2 MAGEE1 ARX MID2 ZCCHC12 JADE3 BMX LDOC1 ARMCX2 SASH3 PCSK1N F8A1 LAMP2 SLC10A3 RENBP CSTF2 HMGN5 PNPLA4 GLUD2 PNCK CDK16 ZIC3 HDAC8 IL1RAPL1 SMARCA1 CCDC22 WNK3 MSN MTMR1 CDX4 GABRE MTMR8 ARMCX5 TMLHE WDR13 IGSF1 NR0B1 AVPR2 SRPX ARMCX3 GLRA2 L1CAM DKC1 UTP14A ITGB1BP2 EDA TMEM187 NONO DNAAF6 STEEP1 UBL4A RAB9B NAP1L2 PHKA1 HTATSF1 AMMECR1 RPL39 SCML2 RAB39B PBDC1 HSD17B10 SYP ATRX EOLA2 RBM3 MBTPS2 ZMYM3 ELF4 CHRDL1 AFF2 MAGEH1 PRDX4 ATP6AP2 PLXNA3 SLITRK4 CHST7 RPGR TSC22D3 AMOT MSL3 KLF8 SMS WAS NDUFA1 SCML1 NKAP PLXNB3 CENPI PRPS1 RNF113A TASL HDAC6 EFNB1 MAGED2 NSDHL NDUFB11 OTUD5 TCEAL2 ATP6AP1 ATP7A RTL8C IRS4 POU3F4 RP2 RLIM CLIC2 ZXDA SLC25A5 RAP2C TCEAL8 EMD PHKA2 MTM1 PRRG3 STARD8 YIPF6 ABCD1 FHL1 DLG3 RBMX2 FGD1 FAM156A SYTL4 CHM BRCC3 MAGT1 CLCN4 GSPT2 LAGE3 G6PD PRICKLE3 SH3KBP1 AR ARHGAP6 SLC25A14 PIGA USP11 PSMD10 CDKL5 MAGED1 PABIR3 SOX3 ALG13 CYSLTR1 MOSPD2 ESX1 ZC4H2 BEX3 FOXO4 TSPAN7 MCTS1 KLHL34 NKRF FLNA XKRX TSPYL2 SLC16A2 DYNLT3 ZDHHC15 MAGEE2 SSR4 KRABD4 GPC4 STAG2

Column: 13148_2015_112_MOESM1_ESM.xlsx-TK_vs_MF-Unnamed_8
Genes (46): FAM9C PLAC1 ASB12 RPS6KA6 GPRASP1 LHFPL1 BMP15 GSPT2 CUL4B SRPX2 MAGEB2 P2RY4 ARR3 RAI2 KCNE5 SSX5 RAB9A GJB1 IL13RA2 ZCCHC13 CNGA2 AKAP14 MAMLD1 MAGEA8 ALAS2 CAPN6 DCX ATP1B4 BCOR ITIH6 DGAT2L6 OTC PFKFB1 GUCY2F EZHIP TAB3 MAGEA11 MAGEB6 TNMD PGRMC1 PAGE2 XAGE3 NXF2 LUZP4 CLCN5 TRPC5

Column: 13148_2015_112_MOESM1_ESM.xlsx-TK_vs_MF-Unnamed_9
Genes (71): IL1A CLC PRSS2 HIVEP3 PF4 DLK1 NLRP2 CDH9 TRIM55 HP CGB2 DEFB123 PIWIL1 LRRC17 FUT6 CTSG GNAS CNFN RUNX2 HERC2 CCL4 CD226 CAPSL ALPG ZNF7 RPF2 TRAPPC12 CLEC4C CYP2E1 ELP2 EPS8L1 MOV10L1 LAPTM5 LRRC2 SACK1A SDS PALMD PSG4 IRF6 DHODH DYRK4 NTNG2 MYH2 TTR CYP4Z1 CSGALNACT1 VSTM1 PSMD5 KCNA6 ITIH1 CFAP45 S100P TCL1B SYT3 SNRPN LRG1 L3MBTL1 CRMP1 MRPL28 HGF RFTN2 MYO16 SEPTIN9 LGALSL EVC2 FFAR3 PDE9A OR2L13 CDC42BPA CCL4L2 CHID1

Column: 13148_2015_112_MOESM1_ESM.xlsx-TK_vs_MF-Unnamed_10
Genes (72): NPR2 CD300C SPACA1 NUS1 CLN8 MPV17L TNNI3 CCDC177 PRSS41 TLE1 CPQ DEXI EIF2B3 PCDHB8 ESR1 KCNA1 TP53I3 PARP12 PIGZ BHMT2 CHFR ABLIM1 SMPD3 SIRAL2 ZNF581 SLC16A8 TRPC3 ABCC4 MGMT KCNQ1 FIGNL1 GNA11 LYPD3 ATP13A4 SYCP1 KRT7 NUP58 OSCAR GAPDHS SEMA3B HMGN1 CRYGD CDH3 RBM46 DEFB123 WT1 FLVCR2 SLC9A2 WDR45B H1-0 LIN28A GLUD1 BMS1 PGAM2 PPM1A AIRE BRME1 EXOSC2 NUP214 CTBP1 HNRNPF MYO1C TNNT1 LEP UHMK1 CACYBP APOB SLC6A4 ZNF541 PPP4R2 MEST SYNC

Column: 13148_2015_112_MOESM1_ESM.xlsx-TK_vs_MF-Unnamed_11
Genes (58): ASB12 ITIH6 NXF2 PGRMC1 MAGEB6 BMX PLAC1 KCND1 GUCY2F MAGEA6 GJB1 TNMD GSPT2 CAPN6 ZCCHC13 RPS6KA6 GPRASP1 XPNPEP2 PAGE2 MXRA5 SSX5 CUL4B KLHL13 TAB3 TRPC5 DMD MAMLD1 GDPD2 FAM9C TENM1 ARR3 PNMA5 IL13RA2 ACTRT1 AR CYSLTR1 MAGEB2 BMP15 DGAT2L6 MAGEA8 BCOR P2RY4 KCNE5 SYTL5 OTC RAI2 XAGE3 ZXDA FTHL17 LHFPL1 ARSD ATP1B4 PFKFB1 SMARCA1 NYX CNGA2 NDP SRPX2

Column: 13148_2015_112_MOESM1_ESM.xlsx-TK_vs_MF-Unnamed_12
Genes (302): MSN NAA10 COX7B ARMCX6 XPNPEP2 SLC25A43 MAGEH1 JADE3 RBM10 PORCN UTP14A TSPAN7 XKRX UBE2A IGBP1 PIN4 FTSJ1 RPL36A HDAC8 PNCK CLIC2 SMARCA1 FRMPD4 SCML1 ELF4 NKAP NDUFB11 SLITRK2 SASH3 ARMCX4 PHKA2 PBDC1 GPR101 GSPT2 TLR7 CDKL5 L1CAM AFF2 TMEM185A ZBTB33 SLC35A2 FUNDC2 HMGN5 EDA EMD BCORL1 OTUD5 RBM3 GABRQ SLC25A14 TCEAL8 RPS6KA3 ABCD1 KRABD4 UBQLN2 CHST7 TCEAL2 RBMX2 NR0B1 CD99L2 IRS4 RPL39 KLHL34 MBTPS2 IL1RAPL1 USP51 PHF8 SCML2 MID1IP1 KLF8 ALG13 PQBP1 STARD8 MAGEE1 GRIA3 EGFL6 WNK3 PDK3 ZNF711 GPR173 PDZD4 NAP1L2 MECP2 IRAK1 HDAC6 MAGED4 SYP PCSK1N ZNF280C PGK1 PRDX4 FAM156A SNX12 GPRASP2 POLA1 UPF3B SLC16A2 ENOX2 F8A1 DKC1 MOSPD1 RAB39B TIMM8A ZNF449 ATP7A ELK1 PIM2 BEX3 S100G ARHGAP6 WAS GABRA3 DRP2 STAG2 PLP2 ATP6AP1 MOSPD2 TMEM35A CFP DLG3 MAGEE2 GLA GPRASP3 LONRF3 MID2 CLCN4 GPC3 ACSL4 SUV39H1 WDR45 MED12 CCDC22 RTL8C MORF4L2 BEX2 ERAS SYN1 WWC3 MAOA TAF1 ATG4A EOLA2 TASL ATP6AP2 RLIM ARHGAP4 HMGB3 ZDHHC15 CETN2 GNL3L MMGT1 NDUFA1 RAB33A RRAGB SRPX MPP1 G6PD TCEAL1 AVPR2 HSD17B10 EBP XIAP ARMCX5 DYNLT3 ARMCX2 FGD1 TBX22 ZNF41 FHL1 NKRF OCRL LAMP2 FAM3A WDR13 DNASE1L1 BRWD3 CCNQ MTMR1 STEEP1 GAB3 TMEM47 UXT MSL3 SYTL4 CENPI TRO FLNA ATRX FAM120C PGRMC1 DACH2 PCYT1B APEX2 PNMA3 NONO SOX3 PHKA1 RPL10 YIPF6 BRCC3 SLC9A6 AMMECR1 MAGED1 MTM1 ABCB7 DNAAF6 CHRDL1 SLITRK4 RAB9B PIGA RBMX TMLHE C1GALT1C1 ITM2A CXorf38 FOXO4 ARX PLXNA3 ZMYM3 OPHN1 IL13RA1 NHS ESX1 MTMR8 TMEM255A HPRT1 GABRE OFD1 ZXDA TIMP1 REPS2 BEX1 ZC4H2 ZIC3 TSC22D3 FMR1 LANCL3 CDX4 IGSF1 SLC9A7 PSMD10 LDOC1 AIFM1 PDHA1 TSPYL2 HTATSF1 WDR44 VBP1 BCAP31 CHM IDH3G EFNB1 XK SLC7A3 MCTS1 GLUD2 PRPS2 SH3BGRL SLC10A3 UBL4A RPGR IDS SMS ARMCX3 PHF6 AMOT LAS1L TMSB4X GPC4 CASK PAK3 ARAF SRPK3 PRICKLE3 RP2 BGN MAGED2 AR RAP2C DCAF12L1 TMEM164 TFE3 CNKSR2 UPRT KIF4A GK CDK16 CD40LG MTCP1 UBA1 EOLA1 IL1RAPL2 USP11 CSTF2 PRAF2 ZCCHC12 SH3KBP1 FAM50A LAGE3 ARHGEF9 TRMT2B ARMCX1

Column: 13148_2015_112_MOESM1_ESM.xlsx-TK_vs_MF-Unnamed_13
Genes (34): TRIM55 RASAL1 LCLAT1 ZNF875 OR10H2 PIWIL1 PF4 TP53TG3 ZNF232 ADORA3 HIVEP3 CSTPP1 HERC2 CYP2E1 HP MRGPRX2 LRRC17 CLEC4C HTR5A ZNF681 RPF2 FGF7 MYH2 TXNRD2 TACSTD2 ALPG SNRPN EMC4 ZIM2 ZFP37 CYP4Z1 DEFB123 LTA4H KHNYN

Column: 13148_2015_112_MOESM1_ESM.xlsx-TK_vs_MF-Unnamed_14
Genes (39): LEP APOB PGAM2 NPPB WT1 ENTR1 SYNC CDH3 DEFA1 GSTM5 SLC16A8 PIK3CB DMPK DHRS4L2 OLFML2A SLC67A1 ZNF581 TP53I3 HENMT1 ANKRA2 ELN LIMD2 CARD14 AKR7L DEXI DDX4 MGMT CHFR FLVCR2 H1-0 COL18A1 LIN28A HLA-C KCNQ1 ATP13A4 OR2L13 CRX ARHGEF4 EXTL3
